Paper: PMC12331918
Gene lists read by software from the paper's tables and supplementary files (Rummagene). Names were converted to human gene symbols, whatever the organism studied; row order is not kept.

Column: 41522_2025_784_MOESM2_ESM.xlsx-Supplementary_Data_14-DEG
Genes (52): MMP1, FGF2, TNF, ZC3H12A, CSF3, S100A7, NFKBIA, CXCL2, CSF2, IL1R2, NLRP3, CXCL10, PDGFB, BIRC3, IL1A, SOCS1, SIRPB1, S100A7A, MMP19, COL12A1, CCL5, CSF1, ICAM1, CLDN1, TLR2, TNFAIP3, EBI3, MEFV, IL3RA, IL7R, IL24, IL36G, LCN2, IRF4, SAA1, MMP13, MMP9, NFKB2, MMP10, IL23A, TNFRSF1B, IL20RA, S100A12, SERPINB2, MAP3K8, CCL20, IL2RG, IL13RA2, IRAK2, CXCL1, CXCL8, CTSS
